Gene lists read by software from the paper's tables and supplementary files (Rummagene). Names were converted to human gene symbols, whatever the organism studied; row order is not kept.

Genes (8): SLC6A3, OPRM1, DRD2, DRD1, DRD4, GABRB3, COMT, DRD3
Column: v1.xml-Table_1-Gene

Paper: PMC12463428
